Paper: PMC5711945 (part 1 of 2)
Gene lists read by software from the paper's tables and supplementary files (Rummagene). Names were converted to human gene symbols, whatever the organism studied; row order is not kept.

Column: 41598_2017_16603_MOESM2_ESM.xls-Time_Course_Analysis-hgnc_symbol
Caption: over the 3 time points in the time course analysis of DESeq2 (Supplementary Table **S4**)  Supplementary Table S4
Genes (1595): SLC10A2, PAIP2B, FGD3, IER3, DPP10, CCDC28B, SYDE2, ADGRG1, CPXM1, TRIM9, GLI1, SLC6A19, SEMA3A, IQCJ, GLIPR2, RALGDS, CDCA3, ORC5, PKMYT1, AFAP1, MRGPRF, CHRD, PLCL1, NKD1, TSHZ2, RHOV, PORCN, BASP1, JADE1, OSGEPL1, CARMIL1, SPATA24, CHUK, HOXB8, BMP3, BCKDHB, COA5, TIMP1, B3GNT5, SSC5D, SPEG, KIAA1755, IDH1, ACOX3, EPHB4, GNAI1, TMEM165, SLC5A12, CRYAB, PTGFRN, FOXM1, HEPACAM2, CCDC47, DNAJC7, CHD4, KCNK3, VSIG10, COBLL1, CHST11, RHNO1, EGLN3, DCXR, CCNB3, COL13A1, TCAIM, KIF3C, ACSL5, HGD, ACP2, ZZZ3, NECTIN1, VCL, DBNDD2, PARPBP, PLEKHG4, ADAM19, VEPH1, TSEN34, ACADSB, CAND2, NLRC5, EIF4A2, SLC30A9, TACC3, DIAPH3, CAMK1D, CRYL1, OSBPL5, GPD1, DEPDC1, TRPV2, SI, PLEKHG6, PLEKHG1, GAPVD1, FBXO28, VASP, PTK2B, ERP29, DISP2, NR1H3, TADA2A, TTC39A, PDE6A, VWDE, SYT10, CROT, CD9, KNG1, CORO6, ACADM, BCL3, CTSF, KIF22, LIF, MCM3, NEBL, NAA50, SEMA4B, UBE2E3, FNTA, PSD2, MELK, PPFIA4, MED13, COL6A1, SLC34A2, SHC1, FEN1, CSF1, MAMSTR, HNF4G, ACSM5, AFG3L2, FBN2, SRARP, EGF, SLC25A40, SLC1A4, ENAH, IER5L, ANLN, HSD17B14, SCUBE2, OXCT1, ABI3, GAREM2, EHBP1L1, REV1, COL15A1, OXA1L, ARID5A, TROAP, ARHGAP45, FAM89B, HSPG2, HINT2, TNFRSF1A, ESCO2, ATP8B2, PAPPA, DMXL1, FES, DUSP10, ABHD5, CDC42EP1, TBC1D15, IYD, SLC26A2, UHRF1, MFN1, CALB1, EPB41L3, ZNF444, P2RX6, TTC32, HAO2, TMIGD1, PIMREG, FBXL19, AP1S2, ATP2C1, FBLIM1, ANKLE1, QRICH2, SETD3, CCNI, PTPRE, RCN3, PIK3CD, LRRC27, MTFR2, MATK, MORN3, CYP2J2, LCK, ADGRG3, FAM180A, AGPAT5, VSIR, CDT1, CLCF1, FYB2, ASB2, LRP2, GHITM, F5, SYNGAP1, SLC9B2, SOX18, SCCPDH, NTAN1, SUCLG1, SLC25A46, TPRKB, HPS5, ERBIN, DZIP1, CCNDBP1, RELL2, CHST4, FBXL5, ALOX5AP, C1R, FBLN2, SH2B2, ST6GALNAC4, NTN1, RMDN2, SLC25A19, SPIRE2, KLHL38, LZTS2, BAG2, MYBL1, FYB1, SUSD1, TNFRSF11B, HRG, NOC4L, ALB, IRAG1, CNDP2, LACTB2, PPP1R13L, SLCO1A2, TRIO, CAVIN3, SOD1, SLC7A8, ACOT13, TLR1, KIF26B, SPI1, TOX, EHHADH, PTPRO, DYRK2, RETREG1, GLB1L2, CLTRN, ZMYND10, TMEM116, SYNE3, NAV2, N4BP3, MYOF, RRAD, GK5, PDLIM7, CLDN8, CEBPB, SRCIN1, SMOX, FAM110B, SLC26A7, MRPS31, MAP7D3, SPC25, HOOK1, SHFL, TMEM43, UACA, RCAN1, SLC15A2, ADAP1, KIF5B, FBXO24, ACO1, ADCY10, NCF4, ARMH4, CCDC148, ANGPT4, FLRT2, TRPM7, LCP1, GLI2, EMB, ARHGEF39, LOXL3, DAW1, GRAMD1C, DNAJB9, TSPAN12, TMSB4Y, DHX33, RNF213, TIMP2, KIF13B, PHETA2, NUMBL, SLC31A1, ACKR5, RERG, LAMA2, SLC12A2, MATN2, BBOF1, CD151, MAP7, MTMR9, IL4R, EVC, DSG1, CALML6, ATP5PF, NPDC1, NPHP4, CAPG, PGM5, CSRP1, RHOT1, SEPHS1, NEDD4L, MICAL1, ITGA10, POLN, LRRC19, GIMAP2, GPM6B, CDH24, CCND2, ZFP36L1, EZH2, LAMA1, TAGLN2, SLC8A2, HDAC7, CNDP1, SLC16A6, MBOAT7, TENM4, CHPT1, FADS3, SLC38A5, TGFB1I1, ITGA3, DENND2B, DHX37, GABRA4, ADGRE1, HHAT, IL13RA1, DOCK2, DCUN1D4, S100A6, MFSD1, ST3GAL4, DPYS, S100A13, COXFA4L3, PUDP, UBXN4, TOP2A, ATP6V1H, MPDZ, TDP2, WNT9A, STK32B, SYT16, PHLDB2, SLC41A3, E2F8, ADCY1, SCP2, PLEKHA4, RASAL1, CACNA1C, NPHP1, HNRNPU, CDC37L1, CD101, RMDN3, FBH1, PLA1A, CFAP95, CMTM3, TBCEL, CCNY, TXLNA, KIF18B, TTC39B, AGXT2, TAGLN, SPTBN1, ILDR2, SH3BP2, GPRC5A, ACADS, ATG13, ALDH7A1, C1RL, COL4A1, SPON1, MINDY3, PLEKHF1, HSD17B2, ABCA5, TMPRSS4, FUT7, RRAS, FBN1, HDHD5, CARMIL2, CD55, LAPTM4B, SOX6, TMT1B, UGT1A6, TGFBI, PRR16, TRAF1, LLGL1, PDZRN4, POLR3C, PPP1R1B, CENPW, LRRN4, USP27X, TMT1A, RGMA, ESD, ELN, VAPB, SAMD9L, LRG1, CALHM6, GLRB, SNX5, CGRRF1, SNRPA, HAND1, SLC39A8, FAP, NDUFB3, CKAP2L, XPO7, MDFI, CDKL1, SCARA3, WWP1, KIF14, MIA3, TRIM33, DLGAP4, CNTROB, SH3RF3, EFEMP2, TRIM29, SMAD1, PCMTD1, WIPI1, CHST8, ARHGEF26, KNL1, GSS, TMEM176A, SELL, EIF4EBP1, HOGA1, LOXL1, PRKD1, TEDC1, LOXL4, GRIA4, STRIP2, COL3A1, CFAP90, SCNN1G, RUNX3, ADAMTS18, HYDIN, IRF9, NAALADL2, NRG1, MSRA, ABHD1, FLNA, SPG11, FAM8A1, UBE2C, SEMA3E, CREBRF, RILPL2, SIPA1, ZNF77, SCAMP1, SLC19A2, MSRB3, PRDX6, TTK, ZNF229, C5orf63, GSTO1, ACTA2, MYH11, COL5A1, STRADA, TMEM60, FITM2, ZNF219, DENND1B, WDR37, NLGN2, SHKBP1, ABR, NQO1, PCP4, TYK2, GINM1, ROR2, LGI3, PAIP2, RNF212B, MCCC2, RAB39A, BFAR, CLINT1, OSMR, MED15, MMP2, TIMELESS, PIEZO1, USP46, TMBIM6, UBE2L6, HABP2, PTPN6, CCDC163, SIX5, PLCD1, TAT, MEIS1, ACAT1, ORC1, PML, CORO2A, ALDH1A3, ABCB10, FGF9, COL4A2, ADHFE1, RHBG, TRIM7, SLC51B, CNTN5, MPP2, NFKB2, ZFHX2, ARRB2, LRATD2, ADGRB2, R3HDML, KYNU, HYKK, SLC25A32, RAB11FIP1, ADK, NAV1, EEA1, IL17B, OSBPL1A, FAM149A, CD276, HINT3, LGMN, FAM78A, ZFHX3, ITGAX, ARHGAP30, CEP55, RGS19, INSIG1, GGT7, TPD52, ADCY3, DNAJC22, MICU3, COL8A2, ANO2, NDUFV2, SCARF2, KCNN2, SLC16A4, RLBP1, CACNA2D3, SYT11, PRLR, NEK10, GNB4, MAP2K6, AMPD2, GPR160, ADAMTS5, GNG2, MYOCD, MKI67, PIH1D2, SYNM, SLC25A30, SH3PXD2B, BAAT, BMP1, SRC, DMGDH, BUB1B, DIPK2B, CASKIN1, SYTL5, CDC25B, C1orf116, HSPA12A, ENTPD5, PARP15, ARVCF, ARHGAP12, PGS1, MAP6, CD44, SACK1D, CCT2, BRCA1, MID2, HMGCLL1, CPNE2, TMEM176B, LARP4, SYK, NUDT13, MMP19, BCAP31, SLC40A1, EFS, SLC2A10, ARHGEF19, FBXO42, CDK5RAP2, PRMT2IP, H2BC3, PPP1R21, SNX30, CHRNE, TSPAN18, FMNL1, TUBB, ERAP2, CLEC2D, CLPX, AUNIP, FNDC5, SNCG, TMEM200A, SAMSN1, GLYAT, DNAJB13, ADAMDEC1, PCSK1, WASF2, ZNF397, LIMK1, TESK2, JAG2, IDO1, ABHD3, GPSM3, KIF20A, RBMS2, DMPK, SYCE1L, CHCHD7, PRKCB, ACAD9, ATP6V1B2, NEK4, C1QA, GSTZ1, HRCT1, EPHB6, WEE1, PPP1R9B, PRPSAP1, WNT4, TMEM132A, TOX3, FNDC4, RAB31, RLIG1, FGB, GPRC6A, ARHGEF28, SULT1C2, FKBP10, CREG1, HIVEP3, FAM131B, PI15, PARVA, ARHGAP4, RCBTB1, B3GALNT2, ETFRF1, COG2, USO1, SBNO2, RFX2, RNF157, SOBP, SLC46A3, NLN, SPAG6, AIDA, MCM10, CAVIN1, MTFR1L, SLC22A8, GRK3, TPBG, OCA2, NCOA7, KLF6, MYO16, TMEM109, GALK2, CCDC80, RNF39, FOXRED1, CETN3, FRMD4A, BHMT, HLF, CHMP4C, WNK2, PLK4, TRMT11, KCNMB1, EPB41L5, RUFY3, LGALS3, INHBA, LIX1, ANOS1, TUBB6, WAPL, OLFML2B, FLT4, LIG1, CAD, LSP1, EMILIN1, NIPAL1, NUDT12, NR1I3, DAGLA, DOC2B, TRERF1, TM6SF2, RGN, RASSF2, HYCC2, NTNG2, FAM20B, MMP15, SERPING1, FAM114A1, KANK2, ACSF2, GPATCH4, ELK3, THBS4, SNPH, COL16A1, WEE2, TRIM3, KIFC1, ABCC3, TRAF3IP2, ANKRD46, SNX21, SLAMF7, TEAD4, STK10, COQ6, MMP14, ZWINT, L3HYPDH, TRPV5, NIT2, CKAP4, SH3BP5, BPI, CFAP92, CENPL, PCK2, LRRC58, CDC20, ELOVL2, ISCU, ESPL1, A4GALT, P3H3, CENPA, UBA7, TARS3, RACGAP1, GAS2L1, ADAMTS7, TUBB2B, TNFRSF25, SLC22A13, ATP8B4, FAM111A, MMP9, CNRIP1, NDUFS1, FERMT3, MTIF3, RAMP3, SLC25A21, TSLIG3A, CDC42EP4, PEA15, ADH4, ADAMTS2, XYLB, NCOA6, LRRC74B, HMGCL, THEMIS2, GFRA1, PHLPP2, RAD52, GPAT2, NPHS1, GRID1, LCP2, LRTOMT, ZNF445, LRRC8E, MFSD11, NCF1, SHROOM1, RANGRF, SCN1A, RELB, PXDN, ATP12A, EMP3, RHOU, PRKCZ, HBS1L, CNOT10, SLC66A3, MCCC1, H2AX, HIC1, NUSAP1, SLC22A10, CSTB, BRD10, CLSPN, XKR9, IKZF1, IMMT, FAM167A, IKBKE, ASNS, DAB2, NCAPG2, KANK4, POLE, SV2C, TTYH1, SGO1, QTGAL, STON2, VANGL2, EHD2, FANCI, AHCYL2, AKAP11, DGKA, COL28A1, NPAS2, SHISAL1, CDC42EP5, MYBL2, LRRC17, YDJC, ELF5, UBASH3B, NOD2, FAS, FAM167B, CHTF18, IL27RA, PLCB2, KCNN4, RBKS, THNSL2, TMEM59, NUS1, HORMAD1, WIPF1, CADPS, GLS, CREB5, ZBTB38, CBFA2T3, PNCK, TIPE3, KLHL30, C3, R3HDM1, HHIPL1, OLFML1, ACKR1, MFGE8, FGGY, MMP28, PLEC, POMK, PTPRQ, GALNT11, ETV4, COL7A1, IL12RB1, KIF11, RRM2, PECR, STAB1, FCHSD1, ARFGEF2, TTC22, NRXN3, ELF3, CSF1R, SLC23A3, PPP2R2A, MARCKSL1, FAM219A, GBE1, RHOJ, C1orf87, LIMS2, ABAT, CDKL5, SUGCT, LASP1, RHBDL2, SNX14, ALDH1B1, ITGA11, KCTD17, ARHGAP5, CDC42SE2, DEPDC7, TMEM135, ADAMTS12, BKGD, GNB3, CRIP2, AK2, GPAT3, GOLT1A, TGM2, NOS3, IDO2, MCM2, PCOLCE, FMO4, GAS7, CEMIP, NFATC4, MCUR1, PIGU, NOX4, NPAT, PDHA1, RFTN1, RNF185, BEND7, TNFRSF1B, TRANK1, PPEF1, AFTPH, ADIPOQ, FBP1, VAV2, FANK1, SHMT1, ATAD2, COX11, AIFM1, SLC60A1, FCER1G, EFHC1, CISD1, MAP7D1, MIOX, NMNAT3, CCDC33, PRXL2A, TVP23A, DPF3, LRP1, LRRN2, ABCA13, MORN4, IL34, WFDC1, CBLN4, ECT2, PIK3CG, RGS12, SLC16A12, FIBIN, THBS3, PLIN1, PLTP, ZNF217, LGI2, FBLN1, CTTNBP2NL, C2orf42, ZDHHC21, ABCC11, KLHL29, PARK7, LTBP2, QRFPR, ELF4, SFTPD, CPOX, SEMA4C, CDH22, C1QTNF5, ZSWIM4, CLDN1, PDSS1, BUB1, ITGA5, PDE1C, CERK, CACYBP, SPIRE1, KLHL2, GPSM1, SOX4, MTCL1, KCNK10, RRAGC, NKX3-2, NAT8, FNIP2, TAPBPL, OSR1, DLGAP5, SLC22A6, PSMC5, TSN, ARMC2, ZDHHC9, IRF5, SPATA4, MTMR4, C1S, ARHGAP15, ALDOB, PER2, CACNB3, FANCD2, ATP6V0D2, SVIL, TRABD2A, CUX2, ACVRL1, NETO2, MAPK13, RGS22, LGALS3BP, DENND2A, KYAT3, TRAIP, STX11, ANKRD1, TMEM86A, MEIS3, REEP2, GLO1, TWF2, CFD, CLYBL, LGI4, COL5A3, ACHE, FADS2, NEK2, COL6A3, IVD, E2F3, CDCP1, TBC1D13, GTF2H1, NLRP1, SLC25A36, DTX4, PON3, MYO9B, BUB3, DDR2, PDP2, SLC49A3, BACE2, TRIM47, SELENBP1, SLC17A9, GALM, VWA1, BIN2, SMOC2, MYO3A, LURAP1L, PTK7, NDNF, MCM6, TREML1, TTC38, CLIP3, OBSL1, GLI3, BCAT1, NOTCH3, KCNJ8, ANKRD9, RIN1, AKR1E2, UXS1, MFAP4, ATP6V1G3, HTATIP2, C1QTNF6, DCDC2, UCK2, DLG2, YBX3, H6PD, RGS3, C18orf32, RHOBTB3, ADRA2A, SORD, ERICH5, DENND5B, SLC52A3, KCP, ST6GAL1, BCL9L, TYROBP, FLOT1, SCEL, FGG, NRXN2, PIKFYVE, FRRS1, TMEM72, NIBAN1, ACADL, REM1, ARHGDIG, ITGA6, HACL1, GALNT10, ATG10, SYNPO2, GNPDA1, SPOPL, PDPK1, CCR6, ALDH1L2, GABRB3, CORO1C, SRPX2, IFIT3, ZBTB40, KIF15, TPX2, IGFBP7, CSRNP2, ZFP1, TFPI2, OSBPL10, HVCN1, CCDC157, LONP2, SLC16A10, NIPSNAP2, RARRES2, SLC34A1, MAP1A, CSF2RB, CHAF1A, TCEA2, GNB5, CDCA8, SFXN1, NPR3, PALM, STRA6, ZKSCAN1, GADD45A, PMPCB, CIDEA, IL21R, XYLT1, RIMOC1, CRACD, NLGN3, MTMR10, TSPAN14, PBLD, TMEM164, ADAMTS1, PTGIS, C5, CLCN5, IL12RB2, OXR1, KCTD12, DSN1, MBOAT2, LOXL2, TRAPPC13, KIAA1191, SUCLA2, EML6, SERPINI1, HAP1, CASS4, SLC5A2, ADCY4, ATP2B4, ZNF18, SHBG, CS, HDHD3, DCAF11, RETSAT, CSTA, NFYC, WFDC2, TMSB10, NCAPD3, MYO1F, CXCL16, KCNQ4, CPA6, ADIPOR2, NFS1, ITGB7, RAB4A, GCLM, GRTP1, NRM, GCSH, SACM1L, LTAP1, NECAB1, CCR2, TAP1, F11R, SPPL2A, RASSF3, FAM53C, ITGA7, TFEC, SH3PXD2A, SPP1, ARL10, CCN5, SEMA4F, NCAPD2, TPPP, COL4A4, TSPAN13, CHST10, JUND, SLC7A4, MAT2B, SLC23A1, PLEKHA5, CEP152, RGS10, PKDCC, CHL1, PLEKHG5, GRPEL1, CTH, DNAAF9, KIAA1958, DUSP5, HELZ2, TMEM63C, OXGR1, ECEL1, SLC30A2, FOSL2, ACSL1, SPATS2L, SDHA, AP1AR, NVL, CXCL14, ZCCHC24, LRRIQ1, ALDH8A1, HSD17B4, MMUT, ACP6, PPP1R3B, PLD2, SCRN3, PVR, LRP1B, GREM1, UPB1, LINGO2, CCNF, KLHDC2, AGAP2, RELT, EXO1, LAMA3, FMO5, STAT3, ACAP1, RAB3D, ARAP1, DYNLRB2, MPEG1, AHCY, SERPINE1, NCAPH, ZBTB7C, DCLK1, GIMD1, ACSM3, SFXN2, B3GNT7, MMD, TMEM150C, NPL, GALNS, PFKFB3, THBS2, NCOA4, LPCAT1, TM4SF5, KCTD15, SLC5A11, SYNJ2, FANCB, JAKMIP2, SMIM24, SMURF1, PPFIA1, CHST1, LRRC71, ALDH6A1, RUNX1, LIX1L, FER1L6, PTPRD, TMEM59L, CD68, PIK3R5, PATJ, CD81, GOLIM4, PCCA, PHOSPHO1, PAMR1, ASPA, PFN1, KCNF1, WNK1, CERT1, ECH1, SLC35C1, HIBCH, ACP3, GPR39, ZFP36L2, CD40, PGBD5, CRISPLD2, ST14, C4BPA, FAM110D, ARHGEF25, SBDS, AGMAT, WDR72, ANKRD31, CAPN2, GAS2L3, B4GALNT4, PSD4, SH3BP1, SEC24D, PPARGC1A, MTCL2, PHOSPHO2, IMPDH1, FHL3, H1-1, FOXJ1, CSPP1, DCAF15, TSHZ3, FAM162A, INF2, CACNA1H, PAK3, KCNJ11, ZFYVE28, ANKRD13B, COL5A2, VILL, ITIH4, ASB13, RFX5, THRB, COPRS, YWHAH, RCN1, COL4A3, ORMDL3, NAPB, ADGRA2, MMP11, GCDH, CRLS1, C1QB, CEBPZOS, PDXDC1, CARD9, FAM161B, KCNA6, SCN2B, TOR4A, CYP8B1, ATP13A2, EPHX1, NCKAP1L, RBP5, RASA3, PLA2G7, AMACR, SLC5A6, PLEKHG2, ETNPPL, HIVEP2, COP1, GAS1, PALS1, STN1, PANK3, SLC22A4, FAT3, CDR2L, HSPA9, ASPDH, KIRREL1, MRPS15, AKNA, GPR162, NALCN, INPP5D, HS3ST1, TMEM268, ATG4C, UBP1, NOL3, ITPR3, DLG1, CD1D, EMP1, HROB, CUL3, HSPA12B, BRAP, CLDN10, MAP4, ACTG2, PGAP4, SLC37A2, MYLK, LGALS2, MCFD2, SPC24, CBX2, DNAH5, ETV6, P2RY2, NBR1, SLC47A2, IVNS1ABP, SLCO2B1, PCBD1, KRT80, ARF6, FN1, PEX7, ATXN2, PGRMC2, WWC2, RYR3, ITM2B, ALDH9A1, PHF7, CADM4, S100A16, GEN1, ACMSD, RSU1, COL9A1, VCAM1, ADAMTSL4, CDK1, CLEC11A, AEN, STRBP, RDH10, ACOT9, CDC6, ZYX, CPS1, SH3GL2, DUSP22, KIAA0513, ECM2, SASH3, HRH2, FBXO8, NEK7, PGAP1, FNDC1, TMEM119, RAC2, LRBA, DPYSL2, HASPIN, LTBP3, MOCS2, MXRA8, BHMT2, SHANK1, GTF3C6, ROR1, CRPPA, KIF2C, SHMT2, HTRA3, ECHS1, CELSR1, VSIG1, ACTN1, OSBPL8, FLT1, PM20D1, FDFT1, FAH, ERICH4, HADH

Column: 41598_2017_16603_MOESM2_ESM.xls-T2_Rapid_vs_Slow-hgnc_symbol
Caption: over the 3 time points in the time course analysis of DESeq2 (Supplementary Table **S4**)  Supplementary Table S4
Genes (58): OLFML2B, PRMT2IP, COL6A3, FAS, FBLN1, PTGFRN, FSCN1, COL4A1, SCD5, BMP1, HSPG2, LIX1, COL5A1, CCDC80, SI, MFAP2, CD248, PRSS35, UGT1A6, SLC26A4, FOXRED2, LOX, R3HDML, HTR7, SLC49A3, FMO2, FNDC1, ADAMTS2, FSTL1, THBS1, IDO2, LRP1, PRLR, C1QTNF6, MMP2, FN1, GXYLT2, SLC22A8, COL4A2, FBN1, PAMR1, HEPACAM2, COL11A1, SPARC, CDCA8, PXDN, RCN3, PECR, DIPK1B, COL15A1, NAT8, PCOLCE, NDN, KCP, COL3A1, COL6A1, CERCAM, ITGA5

Column: 41598_2017_16603_MOESM2_ESM.xls-T1_Rapid_vs_Control-hgnc_symbol
Caption: over the 3 time points in the time course analysis of DESeq2 (Supplementary Table **S4**)  Supplementary Table S4
Genes (9): KCNF1, COL4A5, PDZRN4, SCD5, MYOCD, CDH19, CHRM2, CHL1, HAND1

Column: 41598_2017_16603_MOESM2_ESM.xls-T2_Rapid_vs_Control-hgnc_symbol
Caption: over the 3 time points in the time course analysis of DESeq2 (Supplementary Table **S4**)  Supplementary Table S4
Genes (1100): NPR3, BTK, COL16A1, RRAD, SLC26A2, SLC25A30, SLC39A12, CD74, SERPING1, RRM2, GALNT1, PLPP1, WDR54, ITGAM, STK32B, ST8SIA5, KIFC1, HHAT, MFAP4, TMEM245, IL33R, FBN2, CTIF, DNAH10, SLC22A13, CDKN1A, PLOD2, SLC1A4, SFRP5, QPCT, DSEL, NUDT7, MCCC1, SMC4, BAMBI, VEGFC, CPAP, ACKR1, MZB1, FAM111B, ADCY1, CD1E, ADAMTS5, RDH10, HDHD3, PGBD5, UBA7, CREB5, INHBA, PANX1, WSCD2, SLCO1A2, ABAT, ADGRG5, DUSP1, HSPA5, ELK3, ATP8B4, EMCN, CD84, TOX, FNDC4, ADAM17, TNFRSF1A, PDE10A, ADAM33, KLHDC2, VAV1, COL5A2, HAS2, CEMIP, CCNF, MAP7D2, C1S, DOCK10, THNSL2, CDCA2, ELF4, MATN2, MYBL2, APOM, NCAPG, SLC3A2, RHBG, UHRF1, H1-1, DCLK1, KAZALD1, TAGAP, BAK1, ZBP1, TESPA1, MACIR, BCL3, MAGED2, GCGR, ALDH6A1, TRIM22, LPCAT1, ARHGAP4, SLC22A4, SAMD11, ZFYVE21, ECH1, EVI2B, H2AC17, LDHD, CD276, SRPX2, ASB9, KLF15, FLT3, HPD, CD48, IL31RA, RELN, CDH13, TRPV5, KCNAB2, ZFP36L2, ALDH3A1, PTPN22, RTN4RL1, DTX4, ACVR1B, CCDC149, ARHGAP15, BCHE, CLEC12A, HACL1, MYBL1, THEMIS2, CD1D, BMP1, NAT8, DISP2, DEPDC1, KIF22, S100A6, GPR162, FBLN1, TAGLN, TLR8, SNAP25, IQCE, MS4A7, AGRN, CLEC2D, IDO2, ZAP70, KIAA1671, SLC22A11, RGS16, HRG, AKAP1, DNAH5, SPRY4, GGH, CPLX1, LDLRAP1, WNK1, LRRC18, LMBR1L, SLC38A5, CSAD, ALDH1A3, PLK4, BLM, SPATS2L, KNL1, IL34, PRDX6, MSN, TNFRSF11B, SLC25A24, CFI, ADCY5, COXFA4L3, SNTA1, SYT10, TLR2, FNDC1, ESM1, GLIS1, SLC37A2, TRAIP, MYO1F, XYLT1, CSF1, SERPINF1, HSPH1, NLRP1, DCK, CLEC2B, SEMA6C, ADM2, RNF152, KLHL29, APOA1, ADAMTS2, ADRA2B, KCNJ8, LIF, GJB1, RHOU, LY86, KIF24, FGD3, CLSPN, NRXN3, MDGA1, VSIG4, NLRP3, FRMD6, SLC22A12, GRID1, AEBP1, SHMT2, ARHGAP30, DMKN, DRC7, FSTL1, ITGAL, STING1, PRIM2, FAM78A, SERPINE1, FANCD2, MSMP, CA14, MYH10, TAPBPL, GLIPR2, RASA3, WAS, MMP19, KIF20A, TEAD4, CARD11, FANCI, DMRT2, QRFPR, APBB1IP, CHST4, CHTF18, KDELR3, CACNA2D3, PFKFB4, LY9, LRP1, SH3BP1, SLC23A3, ABCC11, LTBP1, KRT23, OSR1, SH3BGRL, GCDH, GPR65, COBLL1, ATP1B3, PCNA, HSD17B14, SLAMF7, BCL2L15, MAP7, TOP2A, DEUP1, DNAAF9, DLG2, SYK, LRG1, HTRA3, SACK1D, C3, LOXL1, MATK, NDC80, PYM1, CNKSR1, RAPGEF1, ACTN1, LRRC58, PRKCB, CD55, KIF11, CPXM2, CLEC5A, STMN1, PLAUR, SLC7A8, SLC5A11, TLR6, NUAK1, NRXN2, UBE2C, HTR7, TASL, FILIP1L, LRRC49, PAQR9, SHISA3, TMEM176B, DOCK2, FAM114A1, SIRPB2, CGN, UBASH3B, HCLS1, SLC34A2, MERTK, ADAMTS12, EFCC1, PAK3, GMFG, CCDC80, RAD52, MIS18BP1, PRIMA1, LAMA2, ZFHX4, PLEKHA4, CSF2RB, ACOX3, EMB, NR1I3, ATG10, ATP6V1G3, LURAP1L, IL18R1, S100A13, MAPK13, OLFML1, ELF3, BCKDHB, CLXN, POLE, SLC8A3, C1R, BPI, RRAS, CPXM1, SMURF1, ORMDL3, RHBDL2, MACROD1, ANKRD53, SYNJ2, NCAPH, EHD2, KCNC4, LUM, ATAD2, PPEF1, DTL, H2BC18, SLC60A1, TBXAS1, LRRC25, HJURP, ISYNA1, SLC26A6, ARPC5, CREG1, TMEM59L, KCNMB1, TICRR, GSTO1, ALDH1L2, ADAM19, AKNA, BRSK1, CCNDBP1, GLI2, GPD1L, F13A1, PIP5K1C, BRCA2, PIK3R5, TARS3, SRSF4, NLGN1, IL10RA, SLC66A2, SGO1, TYROBP, FN1, MYO1E, BUB1B, NCKAP1L, PPARGC1A, MAP2K6, IL33, PSMB10, SLC12A2, GDAP1L1, CLEC4E, COL15A1, OXGR1, NRG1, PTX3, ANLN, PDE4B, CTSK, RACGAP1, PECR, CDKL1, ZNF445, CPS1, TPRKB, UBE2T, CCNA2, WEE2, CMTM3, SASH3, SHANK2, KIAA1755, ABCA12, UPB1, NTRK2, TMEM268, LCK, LRGUK, HHIPL1, SH2D5, COL4A2, ERRFI1, TMEM176A, OLFML2B, RGS10, SPARC, WDR91, SLC17A4, RCN3, LRP1B, LIG3, HINT2, LCP1, FZD4, ADA2, SYT12, DUSP5, CRACR2A, ATP2B4, LOXL2, CHAF1A, ADCY4, PATJ, SYT11, ITGA8, MRC1, TM4SF4, TMEM218, SH3PXD2B, PER2, UBE2L6, SIPA1L1, CORO1C, LRRC17, FYB1, MAPRE3, FKBP7, PPIC, FYN, COL6A3, SERPINB10, GFPT2, DUSP26, FGD2, CDH17, CBX2, CARD6, CSTB, GIMAP8, TFPI2, BIN2, HELLS, FAM171B, FMO5, COL12A1, SH3RF3, DCC, TKTL1, EMP3, RDH16, LIX1, GAS6, STAT3, ZBTB4, CHRD, PPA1, C1QTNF6, ETS1, C1QTNF5, ABCA13, ECHS1, CYLD, IRAG1, TAP1, E2F3, IDO1, DCXR, RLBP1, PHYHD1, TENM4, FOXM1, TIMP1, RBSN, USP2, EPHB6, SOX5, ITIH4, SALL3, GIMAP4, TMEM72, GNG2, CDC25B, GFRA1, CDC45, MILR1, MKI67, RHOA, DKK2, PER1, COL5A1, GIMAP7, GRK3, ATP6V1C2, SNAI2, CD2, MAD2L1, LCP2, JAML, KIF14, GPR132, ZDHHC21, ACSL1, RCN1, TTPAL, BLOC1S6, GPN1, KLF9, ENTPD5, MXI1, FBN1, E2F8, GPNMB, CORO1A, BRIP1, SLC26A4, EIF4EBP2, SFRP2, SHROOM1, TGFB1I1, PCK2, HYKK, RAD54L, SLC22A8, ASPDH, IRF5, PRC1, DPP10, IKZF1, TOM1L2, CCR6, ASTN2, ESRP2, ST6GALNAC4, XKR9, PLK1, CFAP77, TMSB4Y, KERA, CD68, RMDN3, ADAMTS18, A4GALT, TLR1, SNX20, GIMAP2, GLI1, AFAP1, CDH11, RIPOR3, H2BC3, FXYD5, MMRN1, CPEB3, CDCA8, CHCHD10, ABI3, INPP5D, WWC2, LZTS1, WIPF1, UBXN10, AP1S2, LPXN, C1RL, FOXRED1, MAP7D3, PM20D1, MTSS1, MINDY1, PTGFRN, RAC2, PCSK1, SOAT1, PLD2, ZBTB18, SLC22A6, DAPP1, CD180, ECHDC3, MVP, CDK1, APCDD1L, CD3D, PRR16, NTN4, PTPRC, GRIA1, NUCB2, CD3G, NCAPG2, TSNARE1, IL7R, SLC6A13, DCDC2, CCNB3, BRI3BP, MTFR2, CENPA, SRGN, P2RX2, COL4A3, SLCO5A1, STK17B, NFYC, ACOXL, CTH, SYTL5, CNTN5, DSN1, TACC3, PLEKHG6, CDC7, LMNB1, KIF2C, ESCO2, PIEZO2, EMP1, CTTNBP2NL, LIMK1, SPTBN1, COL4A5, CSF2RA, NR4A1, PCSK6, RUNX1, ASPA, SALL1, IVD, SCEL, TRPV2, EFEMP2, RIGI, TPX2, CCNP, FSCN1, LGR4, C3AR1, ATP12A, ABCB6, SLC52A3, PRLR, FAXDC2, FKBP10, CECR2, SEMA3C, SPC24, ECT2, MORC2, KCP, NOD2, ACP3, BAAT, CLDN1, SLC67A1, TGFB3, DNA2, GCAT, STRA6, ADAM28, PDLIM1, PRG4, NPTX1, RFX2, ANOS1, TMEM86A, RELB, KNG1, MELK, SLC9A9, PLA2G7, BAG2, CD37, SLC2A10, POLN, SLC15A2, MMP13, UNC5CL, CMKLR1, DHDDS, GLIPR1, TPBG, CBX7, BBOF1, EGR2, H2BC11, HRH2, RFTN1, CDCA3, SLC27A6, PTPN6, TLR3, CEP55, SLC60A2, ITK, ARHGDIB, HS3ST1, ACACB, CLDN8, VSIR, C4BPA, KCNK2, BHMT, PIK3C2G, CENPK, PLCB2, RAB3D, MTIF3, PDZRN3, MCM4, ANGPTL4, TTC39A, SLC49A3, ARHGAP45, CHPT1, ABCA9, ADAM9, TROAP, CACNA1G, DYDC2, CFP, DECR2, TF, CRISPLD2, CCN1, NEURL3, CD40, TOX3, SLC30A2, TESK2, ADRA2A, GNB5, HSP90AA1, PLEKHG1, MDFI, ADAMTS4, ESR1, RPL22L1, PAPPA, ITGB7, GSTZ1, SEMA3E, GP1BB, FAM111A, PLAC8, MCM10, CREB3L1, DUSP10, PTN, EGF, PPP1R1A, GPC3, SAFB2, PORCN, COX11, SELPLG, FYB2, HSD17B2, R3HDML, GYG1, CLEC11A, CNPPD1, NCF4, AIF1, CD44, GEN1, AP3S1, RETSAT, SI, ITGA11, CIITA, LAPTM5, SIM1, JAK3, PELI1, CTPS1, GAS7, ELN, SACS, THBS4, DNAJB13, ZYX, TUBB, COL4A4, SLC4A9, FGL2, LPCAT3, PAQR5, FGF9, PRSS35, POPDC1, SLCO2B1, FBLN7, CISH, NEK10, HYCC1, MMP2, GXYLT2, USP27X, NEK2, C5, IKZF3, CDC42EP5, UST, BUB1, MMP14, RAB20, GINS4, HOGA1, CKAP4, IL18RAP, AGPAT4, SELL, SGCE, ZNF250, WFDC2, SMOC2, DHRS9, CXCL16, KLHL25, TMEM164, IRF4, SLC12A3, LOX, ABCG1, TTC38, LYVE1, SELP, CCDC163, RGS6, OXCT1, HEPACAM2, ITGB1, SESN3, IGDCC4, PCOLCE, CLEC7A, WDR37, KLHL6, SFTPD, SH3BP5, PDE6A, VCL, CSPP1, IMPDH2, GLRB, BCAT1, RILPL2, BCL2, MARCKSL1, KANK4, TRIM9, SHBG, SCD5, SLITRK4, CEP170, RIN1, HOOK1, ADAM8, KLRG1, GATA2, AFF3, GRIK3, IRF1, CDC6, ADAM12, THRB, FANCM, L3HYPDH, ADGRG3, RASSF2, ADAMTS1, GMIP, CD53, ACTA2, JAM3, THBS1, A2M, RFFL, SOWAHB, RGN, ZBTB48, LPAR6, MSRA, PHEX, ACSL4, NR1D1, IRF8, DSE, SPC25, NEXMIF, VCAM1, ADGRD1, KYAT1, CBLN4, TLR7, ZNF704, PIK3CD, NUSAP1, ETV5, ITGA2, CKAP2L, RTKN, FMO2, B3GNT5, DGKI, TPCN1, FERMT3, C1QTNF7, LAP3, SCNN1G, ELF5, CENPE, ROS1, NKIRAS1, BEND7, SLC12A5, MEST, COL2A1, COL4A1, TPPP, PCBD1, CDC20, PARPBP, TTK, KIF15, POLR3G, PAMR1, ZNF260, PI15, LAT2, SCARA3, CALU, TPM4, DEPDC1B, NAALADL2, CROT, GRAMD1C, GDF15, TTLL7, MYLK, ITGA5, OSBPL1A, ITGAX, CDCA5, MPEG1, C3orf18, CKAP2, ASNS, ROR1, IFNGR1, COL11A1, C22orf23, MYO16, TMEM109, LSM6, GPLD1, SYNPO2, SLC25A36, FAS, RCAN1, THBS2, CX3CR1, CAD, SLC5A7, QRICH2, TLR10, LCN15, LPAR3, FNIP2, PLD4, ANXA6, UGT1A6, SBNO2, SPATS2, TMEM132C, AMACR, RARRES1, HSD11B2, C6, MAP3K3, OSMR, DIAPH3, SH3BP2, SLC16A10, TRERF1, NAPEPLD, DDR2, MCM3, MMP9, NAV1, FMNL1, MCM2, COL7A1, PIMREG, ALOX5AP, SLC6A17, ECM1, MCM6, UGGT2, FLRT2, COL3A1, SEMA7A, SEC24D, MDFIC, RPS20, NQO1, TMSB10, ITGA4, RAD51AP1, TREH, DLGAP5, LOXL4, SPI1, IRAK4, PRKCQ, DNASE1L3, EPAS1, CTSS, NIPAL1, HMOX2, AGMAT, TMPRSS2, CYTH4, SAMSN1, FOSL2, CENPI, IL13RA1, MSR1, SMC2, CCR2, IKBIP, ATG13, SPON1, EML6, ESPL1, SLC47A2, ADGRG2, TMEM150B, TGFB2, GDA, MTFR1L, KLHL3, CSF1R, INSRR, C5AR1, ATP6V1B1, CCND2, CENPW, PIK3AP1, TGFBI, CDT1, DISP3, TMEM200A, MAP1A, SMIM10L1, CENPL, RGS18, KIF20B, COL6A1, BHLHE40, RUNX3, SYNE3, ST7, LRAT, BRCA1
